Paper: PMC3648437
Source: Rummagene, which extracts columns of genes from supplementary tables. Genes are given as human symbols even where the study used another organism, and not in the table's order.

Column: 1750-1172-8-45.nxml--Gene_symbol
Caption: Six proteins were selected as significant for MMD, **3**  Identification of key MMD-associated target genesAPPCTNNB1EDIL3ROR1GPS1STRA13
Genes (28): CLK4, STK25, SLC2A2, C20orf96, DIO3, ENG, CAMK1D, CAMK2A, CD7, EFNA3, NEK3, RTP2, MMGT1, GPS1, CSNK1D, CD247, CD79A, LRBA, NKAIN4, SWSAP1, IFI6, EDIL3, CD3D, FCGR3A, CAMK2D, PRTN3, MRAP, ENTPD1

Column: 1750-1172-8-45.nxml--Proteins
Caption: Six proteins were selected as significant for MMD, **3**  Identification of key MMD-associated target genesAPPCTNNB1EDIL3ROR1GPS1STRA13
Genes (5): APP, ROR1, GPS1, EDIL3, CTNNB1
